Gene lists read by software from the paper's tables and supplementary files (Rummagene). Names were converted to human gene symbols, whatever the organism studied; row order is not kept.

Genes (767): AAK1, ABCB7, ABCC4, ABL2, ACADSB, ACAP2, ACBD5, ACSL1, ACSL4, ADAM9, ADAT2, ADIPOR1, ADNP, AGFG1, AGGF1, AHCYL1, AHNAK, AKAP13, ALG13, ANKFY1, ANKIB1, ANKRD13C, ANKRD52, ANP32E, AP1G1, AP1S3, AP2M1, AP3B1, APBB2, APP, APPL1, ARHGAP1, ARHGAP35, ARID4B, ARL5B, ARMC1, ARPP19, ARRDC3, ASF1A, ASH1L, ATE1, ATF2, ATG16L1, ATG2B, ATG4A, ATL3, ATM, ATP10D, ATP1B1, ATP2B1, ATP2C1, ATP5F1B, ATP6V1B2, ATPAF1, ATRX, ATXN1, ATXN1L, ATXN7L1, BABAM2, BACH1, BAZ2A, BBX, BCAT1, BCL11A, BCL2L11, BICD2, BIRC2, BIRC6, BLCAP, BLTP3A, BMP2, BNIP2, BOD1L1, BPNT2, BPTF, BRWD1, BRWD3, BTAF1, BTF3L4, BTG1, BTG2, BTG3, BUB1B, BZW1, C2CD2, C2CD3, CAMSAP1, CAMTA1, CAPRIN2, CASP4, CASZ1, CCDC47, CCDC6, CCM2, CCNA2, CCND2, CCNG2, CCNJ, CCNL1, CCNT2, CD109, CD164, CD226, CD274, CD69, CDC123, CDC73, CDCA4, CDCA7, CEP120, CEP350, CEP57, CEP76, CEP97, CFL2, CHD9, CHIC1, CIC, CLEC16A, CLIP1, CLIP4, CLK4, CLOCK, CLTC, CNNM3, CNOT1, CNOT4, CNOT6, COG3, COPS2, CPEB3, CPEB4, CREB1, CREBL2, CRIM1, CROT, CRTC2, CRY1, CRY2, CSF2RB, CSNK1D, CSNK1G1, CSRNP3, CSTF2T, CTNNB1, CUL2, CUX1, CXXC5, CYLD, CYP2U1, CYRIB, CYTH1, DAAM1, DAZAP2, DCUN1D1, DCUN1D3, DDI2, DDIT4, DDX17, DDX3Y, DDX5, DENND4B, DICER1, DIS3L, DLG1, DLG5, DMXL1, DNAH17, DNAJA2, DNAJB9, DOCK10, DOCK2, DOCK9, DPY30, DPYSL2, DR1, DST, DSTYK, DTX2, DUSP10, DUSP2, DUSP7, E2F3, E2F8, EDEM1, EDEM3, EFR3A, EGLN3, EGR2, EHBP1, EI24, EIF4G2, EIF4G3, ELK4, ELMOD2, ELOA, ELOVL5, ENC1, ENPP5, EP300, EPC1, EPHA4, EPRS1, ERGIC2, ESRRA, ETFA, EVI5L, EXOC5, EZH1, FAM114A2, FAM117A, FAM120A, FAM168A, FARP2, FASTKD5, FBXL3, FBXL4, FBXL5, FBXO21, FBXO28, FBXO30, FBXO48, FBXO8, FBXW7, FCHO2, FEM1C, FHIP2B, FHL3, FILIP1L, FJX1, FMNL3, FNBP1, FNDC3A, FNDC3B, FNIP1, FOXJ2, FOXJ3, FOXN2, FOXN3, FRK, FRS2, FRYL, FUBP1, FXR1, FYN, FZD3, FZD6, G3BP2, GAB1, GALT, GAN, GATAD2B, GDAP2, GHITM, GIGYF1, GIT2, GLTP, GMFB, GMPR, GOLGA1, GOLGA3, GOLGB1, GPBP1L1, GPR137B, GRAMD2B, GRHL1, GRSF1, GTF2A1, GUF1, H3-3B, HBP1, HBS1L, HDAC3, HDLBP, HECTD1, HECW2, HEG1, HERC1, HERPUD1, HIF1A, HINT3, HIPK3, HIVEP1, HIVEP3, HMGCL, HMOX2, HNF1B, HNRNPC, HNRNPF, HNRNPUL1, HS3ST4, HTT, HYCC2, IDS, IFI44, IFNAR2, IGF2BP1, IGFBP3, IKZF2, IKZF4, IL16, IMMP1L, INHBA, INO80D, INSIG1, IP6K1, IQGAP2, IREB2, IRF1, IRF2, IRF4, IRF9, ITGB8, ITPR1, ITPRID2, ITPRIPL2, ITSN2, IVNS1ABP, JAK1, JARID2, KBTBD8, KCMF1, KCTD4, KDM2A, KDM5B, KDM6B, KIF5B, KLF10, KLF12, KLF2, KLF3, KLHL11, KLHL15, KLHL2, KLHL20, KLHL28, KLHL29, KLHL9, KMT5B, KPNA2, KPNA6, KRIT1, LAMP1, LAPTM4A, LARP4B, LATS2, LCOR, LDLR, LDLRAP1, LGALS8, LHFPL2, LIF, LIMK1, LIN54, LIN9, LITAF, LONRF1, LONRF3, LRCH1, LTV1, LZIC, MACF1, MANEA, MAP1B, MAP2K3, MAP2K4, MAP3K12, MAP3K14, MAP3K3, MAP3K5, MAP3K9, MAP7D1, MAPK1, MAPRE3, MAX, MBD2, MBD6, MBNL1, MBNL3, MBTD1, MCL1, MCPH1, MDFIC, MDM2, MED17, MED19, MEF2A, MEGF8, METAP1, MEX3C, MID1IP1, MIDN, MINK1, MKNK2, MKRN2, MLEC, MMGT1, MOSPD2, MPRIP, MREG, MRPL17, MRPL51, MRTFB, MSL2, MYLIP, MYO10, MYO19, MYO5A, NACC2, NAP1L1, NCK2, NCKAP1, NCOA2, NCOA3, NCOR1, NDUFS2, NETO2, NFAT5, NFE2L2, NFIB, NIN, NKIRAS1, NKTR, NLN, NOL12, NPAT, NPEPPS, NPLOC4, NPTN, NR1D2, NR2C2, NR3C1, NSD2, NUFIP2, NUP58, NUP88, NUSAP1, ORMDL3, OSGIN2, OTUD1, PACS1, PAFAH1B1, PANK2, PANK3, PAQR3, PATL1, PATZ1, PAX2, PBX3, PBXIP1, PCGF3, PCM1, PCMTD1, PDCD1LG2, PDS5A, PEDS1, PEX5L, PFKP, PHC3, PHF1, PHF13, PHF19, PHIP, PHKB, PHLDA3, PHLPP2, PHTF2, PIGS, PIK3CA, PIK3CB, PIKFYVE, PIP5K1C, PITPNA, PITPNM2, PKD2, PKIA, PLAG1, PLEKHA1, PLEKHO2, PNISR, POGZ, POLH, POLR3G, POU2F1, POU3F1, PPARA, PPCS, PPFIBP2, PPM1A, PPP1R15B, PPP1R7, PPP2R5E, PPP6C, PPTC7, PRDM2, PRELID3B, PREX1, PRKACB, PRKAG2, PRKCI, PRUNE1, PSAP, PSMD1, PTAR1, PTEN, PTGER4, PTPN4, PUS10, PUS7, PXK, QSER1, RAB11FIP1, RAB11FIP2, RAB12, RAB14, RAB18, RAB21, RAB22A, RAB5B, RAB5C, RAB8B, RABGAP1, RAD54B, RANBP6, RAP2A, RAPGEF2, RAPGEF6, RB1, RBBP8, RBM12, RBSN, RC3H1, RCOR1, REEP3, REL, REST, REV1, REV3L, RFTN1, RGL1, RGMB, RHEBL1, RHOB, RHOC, RHPN2, RICTOR, RNF103, RNF11, RNF111, RNF139, RNF141, RNF19A, RNF38, RNF41, RNF44, RNH1, RORA, RREB1, RRM2, RSBN1, RTF1, RUFY2, RUNX2, RUNX3, S1PR1, SACK1D, SAMD12, SAP30, SAR1A, SAR1B, SASH1, SAV1, SBNO1, SEC23B, SEMA4B, SEMA4C, SEMA7A, SERINC1, SERINC3, SERP1, SERTAD2, SERTAD3, SESN2, SETD2, SFMBT1, SGMS1, SGPP1, SGTB, SH3PXD2A, SH3TC1, SHANK2, SHOC2, SIK1, SIN3B, SIVA1, SKIL, SLAIN1, SLAIN2, SLC12A7, SLC25A32, SLC25A36, SLC30A1, SLC30A7, SLC35B4, SLC35E1, SLC35E3, SLC38A9, SLC39A8, SLC39A9, SLC71A1, SLC9A1, SLF1, SLMAP, SMAD4, SMAD5, SMARCA2, SMARCC2, SMC4, SMG1, SMURF1, SMYD5, SNX13, SOCS1, SOCS3, SOCS6, SORL1, SOS1, SOX4, SPART, SPOPL, SPRYD3, SPRYD4, SPTBN1, SRPK1, SRPRA, SRR, SRRM2, STAM, STAM2, STARD13, STAT3, STIM1, STK11IP, STK35, STK38, STK4, STN1, STRN3, STT3B, STX17, STXBP5, STYX, SYNCRIP, SYNJ1, TAGAP, TAOK3, TAX1BP1, TBC1D20, TBL1XR1, TCF4, TEC, TENT2, TET3, TGFBR2, TGFBRAP1, TGIF1, TIMP1, TM2D1, TM9SF3, TMBIM6, TMCC1, TMED8, TMEM127, TMEM168, TMEM184C, TMEM209, TMEM25, TMEM64, TNF, TNFAIP3, TNFRSF21, TNIK, TNKS2, TNPO1, TNRC6A, TNRC6B, TOB1, TOGARAM1, TPCN1, TPR, TRAF3, TRAM2, TRIM23, TRIM33, TRIO, TRIP10, TRMT5, TRPM3, TSG101, TTC9, TUG1, U2AF2, UBASH3B, UBC, UBE2A, UBE2E3, UBE2W, UBE2Z, UBE3C, UBN2, UBQLN1, UBR1, UBR4, UGP2, UHMK1, ULK1, USP13, USP28, USP3, USP31, USP33, USP37, USP8, USP9X, USP9Y, VANGL1, VAPA, VASH2, VEZF1, VGLL4, VLDLR, VPS37A, WAC, WASL, WDR26, WDR44, WIPF2, WNK1, WTAP, WWP2, XIAP, XPNPEP3, XRN1, XRRA1, YY1, ZBTB34, ZBTB38, ZBTB4, ZBTB43, ZBTB7A, ZC3H12C, ZCCHC3, ZDHHC18, ZDHHC5, ZFAND5, ZFC3H1, ZFP36L1, ZFP91, ZFYVE21, ZFYVE26, ZFYVE9, ZMAT3, ZMYM2, ZMYND11, ZNFX1, ZNRF2, ZRANB1
Column: pgen.1006623.s024.xlsx-Table_S4-Unnamed_15
Caption: Fig 1B and 1C and **S2**  Microarray analysis of miR-17~92 target gene mRNA levels in TKO, WT, and TG B cells.(XLSX)  Click here for additional data file

Genes (859): AAK1, ABCB7, ABCC4, ABHD17C, ABL2, ACADSB, ACAP2, ACBD5, ACSL1, ACSL4, ADAM9, ADAT2, ADIPOR1, ADNP, AGFG1, AGGF1, AGO1, AGO2, AHCYL1, AHNAK, AKAP13, ALG13, ANKFY1, ANKIB1, ANKRD13C, ANKRD52, ANP32E, AP1G1, AP1S3, AP2M1, AP3B1, APBB2, APP, APPL1, ARHGAP1, ARHGAP35, ARID4B, ARL5B, ARMC1, ARPP19, ARRDC3, ASF1A, ASH1L, ATE1, ATF2, ATG16L1, ATG2B, ATG4A, ATL3, ATM, ATP10D, ATP1B1, ATP2B1, ATP2C1, ATP5F1B, ATP6V1B2, ATPAF1, ATRX, ATXN1, ATXN1L, ATXN7L1, BABAM2, BACH1, BAZ2A, BBX, BCAT1, BCL11A, BCL2L11, BICD2, BIRC2, BIRC6, BLCAP, BLTP1, BLTP2, BLTP3A, BMP2, BNIP2, BOD1L1, BPNT2, BPTF, BRIX1, BRWD1, BRWD3, BTAF1, BTF3L4, BTG1, BTG2, BTG3, BUB1B, BZW1, C21orf91, C2CD2, C2CD3, C9orf40, CAMSAP1, CAMTA1, CAPRIN2, CASP4, CASZ1, CCDC47, CCDC6, CCM2, CCNA2, CCND2, CCNG2, CCNI2, CCNJ, CCNL1, CCNT2, CD109, CD164, CD226, CD274, CD69, CDC123, CDC73, CDCA4, CDCA7, CDK12, CDK16, CEP112, CEP120, CEP350, CEP57, CEP76, CEP97, CFL2, CHD9, CHIC1, CIC, CLEC16A, CLIP1, CLIP4, CLK4, CLOCK, CLTC, CMC2, CNEP1R1, CNNM3, CNOT1, CNOT4, CNOT6, COG3, COPG1, COPS2, CPEB3, CPEB4, CREB1, CREBL2, CREBRF, CRIM1, CROT, CRTC2, CRY1, CRY2, CSF2RB, CSNK1D, CSNK1G1, CSRNP3, CSTF2T, CTNNB1, CUL2, CUX1, CXXC5, CYLD, CYP2U1, CYRIB, CYTH1, DAAM1, DAZAP2, DCAF12, DCAF6, DCAF8, DCUN1D1, DCUN1D3, DDI2, DDIT4, DDX17, DDX3Y, DDX5, DENND11, DENND4B, DICER1, DIPK2A, DIS3L, DLG1, DLG5, DMXL1, DNAH17, DNAJA2, DNAJB9, DOCK10, DOCK2, DOCK9, DPY30, DPYSL2, DR1, DROSHA, DST, DSTYK, DTX2, DUSP10, DUSP2, DUSP5, DUSP7, E2F3, E2F8, EDEM1, EDEM3, EFCAB14, EFR3A, EGLN3, EGR2, EHBP1, EI24, EIF4G2, EIF4G3, ELK4, ELMOD2, ELOA, ELOVL5, ELP6, EMSY, ENC1, ENPP5, EP300, EPC1, EPG5, EPHA4, EPRS1, ERGIC2, ESRRA, ETFA, EVI5L, EXOC5, EZH1, FAM114A2, FAM117A, FAM120A, FAM168A, FAM199X, FARP2, FASTKD5, FBXL3, FBXL4, FBXL5, FBXO21, FBXO28, FBXO30, FBXO48, FBXO8, FBXW7, FCHO2, FEM1C, FHIP2B, FHL3, FILIP1L, FJX1, FMNL3, FNBP1, FNDC3A, FNDC3B, FNIP1, FOXJ2, FOXJ3, FOXN2, FOXN3, FRK, FRS2, FRYL, FUBP1, FXR1, FYN, FZD3, FZD6, G3BP2, GAB1, GALT, GAN, GATAD2B, GDAP2, GHITM, GIGYF1, GIT2, GLTP, GMFB, GMPR, GOLGA1, GOLGA3, GOLGB1, GPBP1L1, GPR137B, GRAMD2B, GRHL1, GRSF1, GTF2A1, GUF1, GXYLT1, H3-3B, HBP1, HBS1L, HDAC3, HDLBP, HECTD1, HECW2, HEG1, HELZ2, HERC1, HERPUD1, HIF1A, HINT3, HIPK3, HIVEP1, HIVEP3, HMGCL, HMOX2, HNF1B, HNRNPC, HNRNPF, HNRNPUL1, HS3ST4, HTT, HYCC2, IDS, IFI44, IFNAR2, IGF2BP1, IGFBP3, IKZF2, IKZF4, IL16, IMMP1L, INHBA, INO80D, INSIG1, INTS14, IP6K1, IQGAP2, IREB2, IRF1, IRF2, IRF4, IRF9, ITGB8, ITPR1, ITPRID2, ITPRIPL2, ITSN2, IVNS1ABP, JAK1, JARID2, KATNBL1, KBTBD8, KCMF1, KCTD4, KDM2A, KDM5B, KDM6B, KIF5B, KLF10, KLF12, KLF2, KLF3, KLHL11, KLHL15, KLHL2, KLHL20, KLHL28, KLHL29, KLHL9, KMT5B, KPNA2, KPNA6, KRIT1, LAMP1, LAMTOR1, LAPTM4A, LARP4B, LATS2, LCOR, LDLR, LDLRAD4, LDLRAP1, LGALS8, LHFPL2, LIF, LIMK1, LIN54, LIN9, LITAF, LONRF1, LONRF3, LRCH1, LTV1, LZIC, MACF1, MANEA, MAP1B, MAP2K3, MAP2K4, MAP3K12, MAP3K14, MAP3K20, MAP3K3, MAP3K5, MAP3K9, MAP7D1, MAPK1, MAPRE3, MARCHF7, MAX, MB21D2, MBD2, MBD6, MBNL1, MBNL3, MBTD1, MCL1, MCPH1, MCRIP2, MDFIC, MDM2, MED17, MED19, MEF2A, MEGF8, METAP1, MEX3C, MID1IP1, MIDN, MINK1, MKNK2, MKRN2, MLEC, MMGT1, MOB1A, MOB1B, MOB3C, MOSPD2, MPRIP, MREG, MRPL17, MRPL51, MRTFB, MSL2, MTCL2, MYLIP, MYO10, MYO19, MYO5A, NAA15, NAA25, NABP1, NACC2, NAP1L1, NBPF11, NCK2, NCKAP1, NCOA2, NCOA3, NCOR1, NDUFS2, NETO2, NEXMIF, NFAT5, NFE2L2, NFIB, NIN, NKIRAS1, NKTR, NLN, NOL12, NPAT, NPEPPS, NPLOC4, NPTN, NR1D2, NR2C2, NR3C1, NSD2, NUFIP2, NUP58, NUP88, NUSAP1, ORMDL3, OSGIN2, OTUD1, PACS1, PAFAH1B1, PANK2, PANK3, PAQR3, PATL1, PATZ1, PAX2, PBX3, PBXIP1, PCGF3, PCM1, PCMTD1, PDCD1LG2, PDS5A, PEDS1, PEX5L, PFKP, PHAF1, PHC3, PHF1, PHF13, PHF19, PHIP, PHKB, PHLDA3, PHLPP2, PHTF2, PIEZO1, PIGS, PIK3CA, PIK3CB, PIKFYVE, PIP4K2A, PIP5K1C, PITPNA, PITPNM2, PKD2, PKIA, PLAG1, PLEKHA1, PLEKHO2, PLIN2, PNISR, POC1B, POGZ, POLH, POLR3G, POU2F1, POU3F1, PPARA, PPCS, PPFIBP2, PPM1A, PPP1R15B, PPP1R21, PPP1R37, PPP1R7, PPP2R5E, PPP6C, PPP6R1, PPP6R3, PPTC7, PRDM2, PRELID3B, PREX1, PRKACB, PRKAG2, PRKCI, PRUNE1, PSAP, PSMD1, PTAR1, PTEN, PTGER4, PTPN4, PUS10, PUS7, PXK, QKI, QSER1, RAB11FIP1, RAB11FIP2, RAB12, RAB14, RAB18, RAB1A, RAB21, RAB22A, RAB5B, RAB5C, RAB8B, RABGAP1, RAD54B, RANBP6, RAP2A, RAPGEF2, RAPGEF6, RB1, RBBP8, RBM12, RBM12B, RBPJ, RBSN, RC3H1, RCOR1, REEP3, REL, RELCH, REST, REV1, REV3L, RFTN1, RGL1, RGMB, RHEBL1, RHOB, RHOC, RHPN2, RIC1, RICTOR, RNF103, RNF11, RNF111, RNF139, RNF141, RNF19A, RNF38, RNF41, RNF44, RNH1, RORA, RREB1, RRM2, RSBN1, RTF1, RUFY2, RUNX2, RUNX3, S1PR1, SACK1D, SAMD12, SAP30, SAR1A, SAR1B, SASH1, SAV1, SBNO1, SCAF8, SEC23B, SEMA4B, SEMA4C, SEMA7A, SERINC1, SERINC3, SERP1, SERTAD2, SERTAD3, SESN2, SETD2, SFMBT1, SGMS1, SGPP1, SGTB, SH3PXD2A, SH3TC1, SHANK2, SHOC2, SIK1, SIN3B, SIVA1, SKIL, SLAIN1, SLAIN2, SLC12A7, SLC25A32, SLC25A36, SLC30A1, SLC30A7, SLC35B4, SLC35E1, SLC35E3, SLC38A9, SLC39A8, SLC39A9, SLC71A1, SLC9A1, SLF1, SLMAP, SLX4, SMAD4, SMAD5, SMARCA2, SMARCC2, SMC4, SMG1, SMURF1, SMYD5, SNX13, SOCS1, SOCS3, SOCS6, SORL1, SOS1, SOX4, SPART, SPOPL, SPRYD3, SPRYD4, SPTBN1, SRP54, SRPK1, SRPRA, SRR, SRRM2, SRSF6, STAM, STAM2, STARD13, STAT3, STIM1, STK11IP, STK35, STK38, STK4, STN1, STRN3, STT3B, STX17, STXBP5, STYX, SUCO, SUSD6, SYNCRIP, SYNJ1, SYPL1, TAB2, TAGAP, TAOK3, TAX1BP1, TBC1D20, TBL1XR1, TCF4, TEC, TENT2, TET3, TGFBR2, TGFBRAP1, TGIF1, TIGD7, TIMP1, TM2D1, TM9SF3, TMBIM6, TMCC1, TMED8, TMEM127, TMEM168, TMEM184C, TMEM209, TMEM25, TMEM64, TNF, TNFAIP3, TNFRSF21, TNIK, TNKS2, TNPO1, TNRC6A, TNRC6B, TOB1, TOGARAM1, TP53INP1, TPCN1, TPR, TRAF3, TRAM2, TRIM23, TRIM33, TRIO, TRIP10, TRMT10C, TRMT5, TRPM3, TSG101, TTC9, TUG1, U2AF2, U2SURP, UBASH3B, UBC, UBE2A, UBE2E3, UBE2W, UBE2Z, UBE3C, UBN2, UBQLN1, UBR1, UBR4, UGP2, UHMK1, ULK1, URI1, USP13, USP28, USP3, USP31, USP33, USP37, USP8, USP9X, USP9Y, VANGL1, VAPA, VASH2, VEZF1, VGLL4, VLDLR, VPS37A, WAC, WASL, WBP1L, WDR20, WDR26, WDR44, WIPF2, WNK1, WTAP, WWP2, XIAP, XPNPEP3, XRN1, XRRA1, YY1, ZBTB18, ZBTB34, ZBTB38, ZBTB4, ZBTB43, ZBTB47, ZBTB7A, ZC3H12C, ZCCHC3, ZDHHC18, ZDHHC5, ZFAND5, ZFC3H1, ZFP36L1, ZFP91, ZFYVE21, ZFYVE26, ZFYVE9, ZMAT3, ZMYM2, ZMYND11, ZNF148, ZNF217, ZNF329, ZNF335, ZNF394, ZNF521, ZNF597, ZNF608, ZNF638, ZNF652, ZNF711, ZNF770, ZNF800, ZNFX1, ZNRF2, ZRANB1
Column: pgen.1006623.s030.xlsx-Sheet1-S8_Table_Target_gene_mRNA_copy_number_and_the_number_of_miR-17_92_binding_sites_on_each_target_mRNA
Caption: Fig 3D and **S8 Table**  Target gene mRNA copy number and the number of conserved miR-17~92 binding sites on each target mRNA.(XLSX)  Click here for additional data file

Paper: PMC5348049 (part 2 of 2)
